Paper: PMC7158181
Source: Rummagene, which extracts columns of genes from supplementary tables. Genes are given as human symbols even where the study used another organism, and not in the table's order.

Column: main.nxml--Specificity_in_mouse_leukocyte_catalog_section
Caption: and distribution. An addendum describing HLDA family and main antigen expression is provided as **Table 3.6**  Human leukocyte differentiation antigensCD1aCD1bCD1cCD1dCD1eCD2CD2RCD3dCD3eCD3gCD3zCD4CD5CD6CD7CD8aCD8bCD9CD10CD11aCD11bCD11cCD11dCDw12CD13CD14CD15CD15sCD15uCD16aCD16bCDw17CD18CD19CD20CD21CD22CD23CD24CD25CD26CD27CD28CD29CD30CD31CD32CD33CD34CD35CD36CD37CD38CD39CD40CD41CD42aCD42bCD42cCD42dCD43CD44 and CD44SCD44RCD45CD45RACD45RBCD45RCCD45ROCD46CD47CD47RCD48CD49aCD49bCD49cCD49dCD49eCD49fCD50CD51CD52CD53CD54CD55CD56CD57CD58CD59CD60aCD60bCD60cCD61CD62ECD62LCD62PCD63CD64CD65CD65sCD66aCD66bCD66cCD66dCD66eCD66fCD67CD68CD69CD70CD71CD72CD73CD74CD75CD75sCDw76CD77CDw78CD79aCD79bCD80CD81CD82CD83CD84CD85aCD85bCD85cCD85dCD85eCD85fCD85gCD85hCD85iCD85jCD85kCD85lCD85mCD86CD87CD88CD89CD90CD91CD92CDw93CD94CD95CD96CD97CD98CD99CD99RCD100CD101CD102CD103CD104CD105CD106CD107aCD107bCD108CD109CD110CD111CD112CD113CD114CD115CD116CD117CD118CDw119CD120aCD120bCD121aCDw121bCD122CD123CD124CDw125CD126CD127CDw128aCDw128bCD129CD130CDw131CD132CD133CD134CD135CDw136CDw137CD138CD139CD140aCD140bCD141CD142CD143CD144CDw145CD146CD147CD148CDw149CD150CD151CD152CD153CD154CD155CD156aCD156bCD157CD158aCD158b1CD158b2CD158cCD158dCD158e1CD158e2CD158fCD158gCD158hCD158iCD158jCD158kCD158zCD159aCD160CD161CD162CD162RCD163CD164CD165CD166CD167aCD168CD169CD170CD171CD172aCD173CD174CD175CD175sCD176CD177CD178CD179aCD179bCD180CD181-CD182CD183CD184CD185-CD194CD195CD196CDw197CD198-CD199CD200CD201CD202bCD203cCD204CD205CD206CD207CD208CD209CDw210CD211CD212CD213a1CD213a2CD214-CD216CDw217CD218-CD219CD220CD221CD222CD223CD224CD225CD226CD227CD228CD229CD230CD231CD232CD233CD234CD235aCD235bCD235abCD236CD236RCD237CD238CD239CD240CECD240DCD240DCECD241CD242CD243CD244CD245CD246CD247
Genes (94): CD74, CD9, IL4R, FCER2, SELE, CD4, KIT, CD5, CD14, SPN, LY6D, CCR5, CD69, ICAM2, ITGAE, NCAM1, FAS, CD72, SEMA4D, ITGB1, IFNGR1, TNFSF8, MME, BST1, IL3RA, CD38, CD86, CD36, IL7R, CD40LG, IL1R2, CD200, ITGA1, KLRG1, DPP4, CD180, ITGA5, IL12RB1, CDH5, LAMP2, SELPLG, PECAM1, CD24, CD244, CD247, LAG3, ITGA2B, CD44, TNFRSF1B, CD47, TFRC, ITGAV, SDC1, SELP, CSF2RB, CD22, ANPEP, CD48, IL10RA, LAMP1, CD70, TNFRSF8, CTLA4, IL2RG, IL2RB, ICAM1, ITGB2, CD2, ITGA6, IL6R, CD81, VCAM1, CD40, PTPRC, NT5E, SELL, TNFRSF1A, ITGB3, L1CAM, THY1, CD80, INSR, ICOS, CR1, CD34, ITGB4, FLT3, LY6E, TNFRSF9, TNFSF10, FASLG, CXCR4, TNFRSF4, IGLL1

Column: main.nxml--CD
Genes (191): CD37, DPP4, CD44, MUC1, LAMP1, ADAM8, MST1R, CD58, IL2RB, CD83, CD164, PVR, ALCAM, BST1, FAS, CD247, TNFSF8, MPL, SDC1, IL17RA, THY1, VCAM1, GP5, CD81, IL2RG, ICAM1, SPN, PTPRC, CSF1R, F3, TNFRSF1A, CSF3R, FUT3, PSG1, NT5E, CD63, CD86, VPREB1, ITGB2, MELTF, SELPLG, TNFRSF9, MME, CD82, ENTPD1, ACKR1, NECTIN2, CD84, CD7, CD36, CD177, ITGAE, CD52, FCER2, BCAM, CD209, CD68, CD163, CD9, CD244, CD160, SEMA4D, CD59, IL3RA, CD46, CSF2RB, CD40LG, GGT1, PRNP, INSR, ITGA2B, ENPP3, CD180, FUT4, TNFRSF8, ANPEP, CD93, CR1, IL7R, ICAM2, ITGAV, LAMP2, CD2, CD55, IGF2R, B3GAT1, CD6, FCGR1A, CD27, IL5RA, MSR1, LRP1, CD19, SELE, ITGA5, CD72, TNFRSF1B, SEMA7A, SELP, ICAM4, CD28, CEACAM5, ITGB4, IFNGR1, ABCB1, SIGLEC1, HMMR, CD200, CD101, CD151, CEACAM8, CCR5, ICAM3, MCAM, CD207, CD226, KLRD1, CD38, PECAM1, NCAM1, BSG, IGLL1, KEL, ITGA1, CDH5, IL12RB1, CD34, GP9, ALK, PROM1, CD5, IL4R, CD47, IGF1R, ACE, CD69, CD74, GYPC, SLAMF1, CD14, TSPAN7, CD53, CD24, PLXNC1, ITGA6, SLC4A1, CD33, LAG3, CEACAM6, LAMP3, LY9, TFRC, IL6ST, RHAG, CR2, SIGLEC5, CD70, CD4, CD96, IL1R2, CCR7, KIT, CD48, CD99, TNFRSF4, FASLG, ITGB1, KLRB1, GYPA, MRC1, CSF2RA, PTPRJ, CXCR4, CTLA4, SLC44A1, PLAUR, FCGR3B, ITGB3, IL6R, CD80, CD109, SELL, IFITM1, CD22, FLT3, FCAR, L1CAM, NECTIN1, CD40, CXCR3, C5AR1

Column: main.nxml--CD_1
Genes (183): CD96, ITGB4, SELE, ITGA2B, IL12RB1, CD2, ABCB1, CD46, CD207, CD9, ITGB3, CD81, CSF3R, CD83, IL6R, GGT1, TNFSF8, IL17RA, CD226, CD52, PROM1, LAMP1, CD63, TNFRSF1B, CD40, CD36, ITGA1, CD14, IFITM1, IL1R2, VCAM1, CD34, CR2, CD22, PTPRC, LAG3, FUT3, L1CAM, PTPRJ, GP5, GYPC, CD180, SLAMF1, MCAM, CD70, SLC44A1, IL6ST, CD82, C5AR1, CD109, ICAM1, CD99, PRNP, SLC4A1, KLRD1, BSG, CSF2RB, IL3RA, PECAM1, MST1R, ITGAV, GP9, MRC1, ICAM3, CD84, ITGA6, ENTPD1, FAS, CD7, CXCR3, CD48, CD28, CCR5, SDC1, CD4, IL4R, KLRB1, CEACAM6, CD68, BST1, IGF1R, VPREB1, TNFRSF1A, CD47, MELTF, CD5, SELP, CD93, CD244, ITGA5, FCGR3B, CD59, ENPP3, TNFRSF4, SIGLEC1, IGF2R, PLXNC1, LY9, FCGR1A, SPN, KIT, ICAM4, KEL, CD177, F3, ITGB1, PLAUR, CD69, CD151, NECTIN1, CD72, CD33, CD55, CD200, CEACAM8, DPP4, ADAM8, CD74, MSR1, CCR7, IL2RG, TNFRSF9, NCAM1, CD58, CD80, TSPAN7, FASLG, CTLA4, SEMA4D, B3GAT1, ICAM2, INSR, CSF1R, GYPA, RHAG, CEACAM5, CD6, IL2RB, ACKR1, CD37, IGLL1, SEMA7A, MPL, ALK, IL5RA, FCAR, SELL, CD247, MUC1, TFRC, SIGLEC5, CD38, FUT4, CD19, LAMP2, PSG1, LRP1, CD101, IL7R, NT5E, PVR, FLT3, IFNGR1, CR1, THBD, CD24, FCER2, CD44, ITGAE, CXCR4, CD27, NECTIN2, TNFRSF8, LAMP3, ANPEP, BCAM, MME, ACE, ITGB2, CD53, CSF2RA, CD86, THY1

Column: main.nxml--CD_no
Genes (203): CD33, CD40, VCAM1, NECTIN1, MCAM, TNFRSF8, MME, IGF2R, CD37, CD22, CD47, FAS, ICAM4, FASLG, CD226, GYPB, PVR, SEMA4D, CD46, KLRD1, CD24, CR2, CD200, CR1, CD28, TNFRSF4, RHCE, CCR5, ITGA6, TNFRSF1A, CD164, L1CAM, CD53, IL17RA, RHAG, ICAM3, CD69, LILRA6, FUT4, CD81, KIR2DS1, CXCR4, SEMA7A, SLAMF1, CTLA4, ACKR1, BSG, SDC1, ITGAV, SELP, ITGAE, RHD, LAMP1, CD34, TNFRSF1B, CD6, PLXNC1, IL2RB, CEACAM8, CSF2RB, PTPRC, ENPP3, BCAM, CSF1R, CSF3R, CXCR1, CD19, ANPEP, CD7, GP9, PSG1, CD9, CD68, CD101, ICAM2, CD59, CD14, CD83, LRP1, CD52, CSF2RA, IL12RB1, CD58, IL9R, CEACAM5, CCR7, CD74, CCR6, TSPAN7, CXCR2, LAG3, LAMP2, SLC4A1, NCAM1, GP5, ENTPD1, CEACAM6, CD180, CD93, GGT1, KEL, MST1R, CD209, IFNGR1, IL5RA, CD2, CD5, TFRC, SELL, CD80, CD151, CD109, ABCB1, KIT, TNFSF8, IL6R, CD63, PLAUR, ITGB1, ITGA1, IL2RG, SIGLEC5, INSR, CD86, CD38, SPN, SELE, IL4R, MELTF, CXCR3, SELPLG, F3, FUT3, GYPA, CD72, THY1, CD247, SLC44A1, ALK, ALCAM, CD36, KLRB1, ITGA5, DPP4, CD48, ACE, NECTIN2, CD177, CD96, ITGB2, IL7R, THBD, CD70, IGLL1, LAMP3, PTPRJ, MUC1, ICAM1, IL1R2, CD27, CD4, CD160, MRC1, FLT3, ITGB3, LIFR, CD82, SIGLEC1, PRNP, PECAM1, IL6ST, ADAM8, C5AR1, FCER2, B3GAT1, PROM1, TNFRSF9, FCAR, MPL, BST1, CD99, CD244, VPREB1, FCGR1A, LILRA4, CD163, NECTIN3, MSR1, GYPC, CD40LG, ITGA2B, IL3RA, CDH5, CD84, NT5E, IFITM1, HMMR, IGF1R, CD55, ITGB4, FCGR3B, LY9, CD207
